Paper: PMC4518911
Source: Rummagene, which extracts columns of genes from supplementary tables. Genes are given as human symbols even where the study used another organism, and not in the table's order.

Column: e-71-00827.pdf-4-C4
Genes (11): BBS9, C12orf57, C5, C6, C7, C9, NUCLEOLIN, PLAC8, POLR3H, SUPT20H, TBL1XR1
